Source: Rummagene, which extracts columns of genes from supplementary tables. Genes are given as human symbols even where the study used another organism, and not in the table's order.

Genes (15): AATF, ACACA, AJAP1, ANKRD30B, ARFGEF1, ARFGEF2, ARHGEF15, ARHGEF4, ASH1L, ASIC2, ATF1, FBXO34, PUDP, RBFOX3, TNK2
Column: ANA-98-951-s001.docx-2-AARS

Genes (16): CASP2, CBLN1, CCL2, CD300A, CD59, CDH13, CDH9, CDKL5, CDKN3, CGRRF1, ERBB4, LGALS3, NTAN1, RBFOX1, SLC30A3, SLITRK2
Column: ANA-98-951-s001.docx-2-C3orf58

Genes (19): BTBD17, CSRNP2, CTNNA2, CTNNA3, DDX52, DEPDC5, DHRS11, DIAPH3, DIP2B, DLG2, DNM1, DUSP14, EIF3E, ELP4, EPHB2, EPM2A, LETMD1, RAB3C, TMEM139
Column: ANA-98-951-s001.docx-2-CSTB

Genes (14): ATG14, BRINP3, CPLX1, ITGB1BP1, KAT8, KCNB1, KCNIP4, KCNQ3, KCNT1, KIF19, L2HGDH, LACTB2, NPRL3, TMEM132D
Column: ANA-98-951-s001.docx-2-ITPA

Genes (16): COL18A1, FOXP2, MAPK1IP1L, MDGA2, MPDZ, MRM1, MSC, MSTO1, MUC20, NBPF11, NCOA2, NID2, NOC2L, PTPRT, TFRC, TMT1A
Column: ANA-98-951-s001.docx-2-MBD5

Genes (18): BIRC6, IMPA1, MAPK10, PCDH15, PCYT1A, PDE4D, PDXDC1, PEG10, PHF8, PIGW, PLK2, PLOD2, PNKP, PNPLA4, POLR3GL, PRSS53, PTGER3, TFCP2
Column: ANA-98-951-s001.docx-2-PCDH19

Genes (16): FGD2, HSBP1, LRRTM4, PAX6, SLC7A6OS, SLITRK2, SMAD3, SMC1A, SNX16, SOCS4, SRPX2, STS, STX4, STXBP1, SYNRG, TADA2A
Column: ANA-98-951-s001.docx-2-SLC9A9

Genes (19): CNIH1, FBXO8, HNRNPU, LHX1, REG1A, TRAM1, TTYH2, TXNIP, UBE2A, UBXN7, UNC13C, VKORC1, WDHD1, YY1AP1, ZFAND1, ZNF519, ZNF646, ZNF668, ZNHIT3
Column: ANA-98-951-s001.docx-2-TTC27

Paper: PMC12577679
